Paper: PMC6754445
Gene lists read by software from the paper's tables and supplementary files (Rummagene). Names were converted to human gene symbols, whatever the organism studied; row order is not kept.

Column: 42003_2019_596_MOESM7_ESM.xlsx-Data_S3A-Entry_name; 42003_2019_596_MOESM7_ESM.xlsx-Data_S3B-Entry_name
Caption: of 1563 proteins were identified in one or more studies (Fig. 1c, Supplementary Data **3a–b**)  Supplementary data 3
Genes (1548): LRP1, GLT8D1, GP9, CR1, TSPAN13, ABCB7, TIMM22, COA3, F2RL3, COX16, SDF2L1, LY75, GPIHBP1, NDUFB11, AGPAT3, HACD3, NDUFA13, CHCHD3, LPCAT3, ANPEP, CPT1A, CHMP3, NEMP1, XXYLT1, PPM1G, SLC27A4, VAMP7, HS3ST2, MT-ND4, SDCBP, SLC9B2, TESC, ATP5MJ, M6PR, SLC26A2, TMEM45A, UBE2J2, LTBP3, PCDHA10, ABCC5, TOR1AIP2, CKAP4, GYPB, ETNK1, MT-ATP8, STX8, TRPV2, CD320, IFNGR1, GRAMD1A, SSR3, DSC1, TMEM259, TMEM175, OR3A2, CYP2F1, SLC7A1, RRAS, CLN3, PANX1, CD84, ESYT1, SLC43A3, SARAF, HLA-DRB3, TMEM115, MGAM, C5orf15, RAB35, RAB13, QSOX2, ERMAP, ENPP3, DNAJC30, NDUFB8, OR3A3, MAP1LC3B, PEX16, TMEM97, ATP6V0A1, SLC7A8, DNAJA2, MBOAT7, RAB5A, SPAST, LRIG3, FAM3A, MTX1, TMEM209, CYBRD1, SYVN1, LRP10, STX10, SLC2A1, EMC7, RETREG3, NAT14, AQP3, VAMP8, GALNT2, SMPDL3B, CANX, PEX11A, BTN3A2, LRRC57, GPR179, RAB20, CERS2, CLCN3, ATP6V0C, VAPB, ATP5MF, VANGL1, ABL1, ABCB1, STK16, MMP25, TM9SF4, TSPO, RHEB, FRMD5, ERGIC2, LRRC59, ITGAL, SLC35F6, MGAT3, GALNT1, APH1B, SEC11A, RAB9B, TMEM40, CHST12, ABCB4, NMU, SURF1, ESYT2, MT-CO3, YIF1B, GPER1, KRAS, ACSL3, ABCB10, HIGD2A, PDZD8, CD151, PSMC1, SERF1A, ANKLE2, SLC33A1, UGGT1, CXADR, TAPBP, OR4E1, HSPA13, LBR, PTPRJ, RER1, MGAT2, BPNT2, SLC43A2, APOL1, SUN1, NCS1, ATP2B4, B3GAT2, TYW1, CD46, ATP7A, TXNDC16, TRIM59, CYP7B1, TMEM138, SLC38A5, ADGRE2, IFITM1, C2CD2, LPCAT1, C2CD2L, SPCS1, CHPT1, BAK1, TMX4, EI24, RAB33B, MPP1, SLC30A5, SPCS2, LAMP2, CCNY, GLIPR1L1, SLC38A6, TRAM1, HRAS, B3GNT2, TMEM109, IER3IP1, TPCN1, DHODH, NUCB2, PLPP6, UQCC5, UQCC4, RHAG, BTN3A3, PVR, SUCO, NCEH1, UBR3, GOLGA7, TIMM17A, SYNE2, SSR2, ADGRV1, TIMM23B, RMDN3, EPHB3, SCCPDH, GNAZ, ECE1, NT5C3A, BACE2, TMTC1, RHEX, VMA21, VTI1B, FUNDC1, ATP5MK, TMEM242, ZDHHC23, RAP1A, PKD1, ATP2B2, FAM209A, AIFM2, RHOT1, SLC25A19, ITGB3, HTRA2, SLC25A21, DAG1, LHFPL2, SLC35B2, ABCA12, SLC25A4, CD47, POMK, RRM2B, BASP1, APLP1, VKORC1, REEP4, PI4K2A, STX2, EBP, PLGRKT, EMC4, SMIM5, RRAS2, LMBRD2, PLSCR3, FAR1, SCAP, CYBC1, ERG28, TMPO, PLVAP, RPN2, CRIM1, LDLRAD4, RALA, FAM162A, MAP1LC3B2, OGFOD3, OSTC, FADS1, CDIPT, HMOX2, ICAM1, TMEM214, ARF5, FOCAD, HAS1, NDUFB4, NRROS, CLN6, STT3A, CNIH4, COX20, PAG1, LGI2, SYNE3, ATP1A2, PRXL2A, ABCA10, LMF2, CD163, SUN2, IRAG1, UQCR11, LAT, GOLM1, ADAM9, ECSCR, PTRH2, ZFPL1, SEC61G, TMEM91, EVI2B, TMUB1, ABHD2, AQP1, GP5, FGFR1, AKAP7, SLC5A6, SLC25A33, ABCB11, CLN5, TMCO6, SLC2A14, STX17, FCN2, SLC6A9, CD276, SLC4A11, MARCKS, PIGC, SFT2D1, PRNP, KRT4, MAPK10, MIMS2, PAK2, SCAMP1, GPRC6A, ZDHHC20, TM7SF3, ATP1A4, TMPRSS7, NUP210, NOTCH2, ZDHHC2, GABARAPL1, ABCA8, GNG7, FUT8, PTDSS2, PHACTR2, SLC25A15, MARCHF5, ANO6, GPHRA, POM121, KDELR2, CYB561D2, MUL1, CNST, SLC18B1, SEC62, VAMP3, JTB, AFG3L2, ARF6, TMEM94, CLGN, SLC35A4, THEM6, TACC1, CLPTM1L, SLC19A1, ITGA4, TMEM41A, MFF, CTDNEP1, TMEM70, MYOF, LRP12, SPG7, MLF2, GGT1, PEX2, FCGRT, TM9SF2, EPDR1, COX8A, ITGA5, CLCN2, SLC39A10, SLC31A1, LEMD2, YKT6, NFXL1, ITM2B, BAX, ITPR1, BROX, SLC45A2, APOL2, PALM, PRKACA, EBAG9, TRPC3, OR10AG1, FAT3, NUMA1, RNF5, SLC16A1, REEP6, MGAT4B, SPCS3, NDUFAF4, COX15, SSR1, GP1BB, PIGQ, SLC38A3, RCE1, STIM1, TMEM106B, ATP2B1, TMT1A, SIDT2, LMNB2, CDHR3, PIGT, DNAJB2, RAB6A, ADAM10, TMX3, ATL2, LRRTM1, DGAT1, SLC22A4, GNA12, PLSCR4, FADS2, TMEM126B, UBIAD1, SLC2A4, DSC3, MOSPD3, LYSMD3, PPM1B, CMTM5, DPAGT1, DEAF1, VAPA, FCGR2C, PHKA2, RTN2, OR1L6, GLMP, TMEM160, SPPL2A, ZDHHC5, TNFSF13B, C8A, PHKB, ATP6V0A2, GNAI1, MFN2, BCAP29, SEMA4B, GLTPD2, CLCN5, RNF121, LDLR, ACBD5, CYB5A, C1orf159, ITGA1, MCU, C6orf89, GPAA1, ANO10, A4GALT, ACHE, ATP2C1, SMIM8, PTPN2, SEC22A, MUC1, TMEM164, RAB27B, EMB, PIGR, SORT1, CDC42SE1, CMTM6, PGAM5, PTDSS1, SFXN1, ATP2B3, LEPR, IFITM3, DYM, SCARB2, HIGD1C, NPTN, SHISA5, ENDOD1, LAPTM4B, LAMP1, EMC6, FCER1G, TMEM258, RPS8, TLCD1, SLC14A2, RDH11, B3GAT3, GRAMD1C, PIGK, POR, RUSF1, ELOVL1, SDHC, CDK5R1, TM7SF2, TMEM161A, CLCN7, DAGLA, DNAJA4, PLP2, PIK3R4, UNC80, RFTN1, PIGU, ATP1A1, PPIB, LSR, SOAT1, MSMO1, TMEM163, SYS1, MCTP2, TMED3, RNF167, TMEM205, TYW1B, GOSR2, TMEM201, RAB4B, GNA11, ICAM2, SMIM24, PEAR1, AGTRAP, GGCX, ATP11C, PSEN1, RHOB, HSD17B12, XK, SCAMP3, KCNJ15, AUP1, KTN1, NFE2L1, BST2, CCRL2, PCNX3, TMEM126A, CD163L1, SDHD, VMP1, KCNH2, GLIPR2, TMEM263, ACSL4, SLC25A6, CD58, FAM168B, KCNN4, SLC14A1, SPN, FKBP11, SYNE1, TOMM40, TMEM184C, RAB21, ODR4, GDPD1, POM121C, PTPN1, MCAM, CD33, REEP5, KDELR3, DSG1, VTI1A, RRBP1, DSG2, SLC44A1, SEC61A1, SLC29A2, CHIC2, SLC25A36, ATP11B, TIMM50, GHITM, CREB3L4, TBXAS1, EPB42, SLC39A11, PECAM1, SFXN2, SLC37A4, BTN2A1, MTCH2, MEGF9, PRAF2, NDUFC2-KCTD14, PNPLA2, SLC1A6, SLC9A6, GALNT10, ITGB1, HLA-DRB5, SCN8A, ABCB5, CCDC90B, MPC1, OMA1, SLC18A1, TRPC4, CAMLG, SOAT2, ROMO1, RAB5C, GNA13, HLA-DQA1, CISD1, GPC3, TMED1, B4GALT2, RAP2B, MOSPD1, SLC25A17, GPAM, GPAT4, CTAGE9, TFR2, CHRNA4, RAB24, DDOST, ATP1B3, TMX1, C11orf24, MARCHF8, TSHR, VRK2, ARLN, ALDH3A2, TNFRSF10A, RAB32, CD44, CEPT1, SLC45A4, DNAJB12, SYPL1, UBXN8, STOML2, PTPRA, ATP8B4, ABI3BP, LIME1, ASPH, KMT5A, RAB34, TOMM20, MIA2, FAM234A, SLC2A3, GALNT5, MBOAT1, FUT2, PYY, HACD2, KIAA1549L, LMNB1, DERL1, GRINA, CHP1, IGF2R, APP, DHRS11, NNT, SLC25A18, TMEM33, GLCE, GALNT7, YIPF5, DNAJC5, PRLH, SLC25A37, ENPP2, BRI3BP, RAB23, SLC1A3, SLC27A2, ABCA7, TMBIM1, CLCN4, YIPF2, DSC2, RAB22A, MTCH1, SLC7A6, MT-CYB, ZDHHC18, USP48, CISD2, GOLM2, ATG9B, MLC1, LRRC15, MPC2, DST, CD63, NDUFA11, MCUB, LMTK2, CYRIB, KCNK5, TMCO1, TVP23B, KDELR1, CACNA1I, LMBR1, TMEM41B, MAOA, TOMM7, CD36, TIMM23, MARCKSL1, TMED10, SLC25A46, SFT2D2, SLC48A1, SLC25A40, COX7A2, SERINC3, RAB6B, ATP13A3, NDUFB6, RAB29, ATP2A3, KLRG2, APLP2, F11R, STING1, SLC39A9, SLC6A2, COXFA4, CHCHD6, ERMP1, NPC1, EMC3, RAB14, CD99L2, MBOAT2, TCTA, ST3GAL2, RAB12, ORMDL2, EPHB4, PARK7, AGER, DDR2, SVIP, PEX19, ERGIC1, CNIH1, CD74, RAB27A, ITPR2, SLC25A1, ST7, EMD, NECTIN1, SEC22B, GUCY2F, STOM, KCNJ5, NIPA1, SLC36A1, ABHD16A, PCDH1, SFXN4, SLC30A6, BSG, TMEM168, TOMM70, DNAJC16, PPBP, MGST3, SEC11C, COX10, TECR, RAB28, MAN2A1, SPPL2B, ERAP2, NSDHL, EPCAM, ATP1B2, B4GALT1, TGOLN2, ARL6IP1, PNPLA6, MCL1, SLC6A6, GRAMD4, CDAN1, ATF6B, SEMA7A, CLPTM1, VKORC1L1, MFSD11, PLD3, GPR180, TOR1B, HYOU1, NIBAN2, HERPUD2, USP32, SLC35A1, NDFIP2, STX16, TMEM167A, SLC4A7, RAB18, TREX1, DHCR24, KIT, RPL15, P2RY4, NEO1, SEC63, EMP3, ZDHHC17, BCAP31, ZACN, UQCC3, MAN1A1, NIBAN1, ABCB6, HMOX1, ATP10D, ZFYVE27, ALG9, RAB43, AGPAT4, TMEM50B, GNAI2, VSIG2, TMEM128, ACSL5, STARD3NL, CCDC51, IL1RAP, GJA8, KDR, IL4R, ABCC10, HLA-DPB1, SLC44A2, GPR108, MRC2, XPR1, SIL1, INTS5, TGFBR1, COX11, CYB5B, SLC3A2, ABCA13, UNC93B1, ATP6AP1, ALG8, MOSPD2, TMTC4, MT-ND3, PDZK1IP1, IGFLR1, NDUFC2, CUTA, ITGB2, SLC38A2, AMFR, HIGD1A, SLC12A2, ABCD3, SCN11A, ARMCX3, OLFML2B, OR2Z1, NOMO3, SQLE, FLOT2, AGPAT1, ABCG2, APOB, GNG10, ANTKMT, SFT2D3, ACSL6, EMC1, TMED5, PXMP2, CYP20A1, CYB5R3, MARCHF6, ERLIN2, NRAS, WLS, QSOX1, MTDH, ARF4, PICK1, RDH10, PGRMC2, FAR2, ARF1, RAB3D, SMIM12, SAMM50, HGFAC, SLC1A5, TAOK2, LPCAT2, ABCC4, EMC10, STARD3, RETREG2, YIPF6, MIEN1, MIMS1, TMC3, SLC66A2, TEX10, FCGR2A, LILRB4, IGF1R, SLC16A10, ABCC1, ATP13A1, DPM3, MGST2, VAMP2, RAB5B, ELANE, YIPF3, GNG13, NCSTN, ATP8A1, SLC16A7, CHMP6, CDKAL1, HEXB, SLC16A3, COL14A1, SELPLG, SYNGR2, MMGT1, RAC1, TSPAN31, CNNM4, PF4, CDC50A, FPR3, FKBP8, SLC39A1, RAB11B, COLEC12, ARL1, KIDINS220, MAL, PLSCR1, TMEM120A, HLA-DPA1, SLC38A9, HLA-DRA, RETSAT, PXMP4, EFR3A, CYBA, GRM4, COMT, RELL1, ST3GAL4, PLD1, GNG5, CD82, ATPSCKMT, LCLAT1, NAGPA, PMEPA1, CREG1, NEU1, HS2ST1, SMAGP, MGST1, LETM1, TNFRSF14, GORASP2, ITGA2B, SCAMP2, CD8A, DPY19L3, DSCAML1, GNS, TIMMDC1, SIGMAR1, GALNT6, MPV17, OS9, HCCS, MSRA, SLC25A20, DCAKD, PRCP, RNF13, TMEM9B, SLC35E1, RALB, DHRS7, MGAT1, P4HTM, HLA-DQA2, PEX11G, IL2RG, GOLGB1, VMA12, SERINC1, TOMM22, CDH24, EPHX1, SLC35F2, SLC39A3, ALDH3B1, SLC25A11, PPM1A, ERGIC3, YIPF4, TFRC, GPR162, ART4, CD38, RAB2B, GOLIM4, STEAP3, ANTXR1, CDC42SE2, RHD, SLC1A7, CDS2, RNF130, LMAN2L, MTFP1, IFITM2, TMEM35B, STX18, LMAN1, CRTAP, DNAJC10, DNAJC19, TPCN2, LEMD3, SGPP1, APOOL, UNC50, ARMCX1, POMGNT2, TVP23C, CTAGE1, TLCD4, PEMT, GALNT4, PEX11B, TMBIM6, RAB1B, FAM3C, SLC2A12, RHBDD2, TMEM179B, PLXNC1, CD40, ALG1, FNDC3A, SLC11A2, TMEM256, SELP, TMEM9, RYR1, HEPH, LAT2, SCD, CRTAM, HLA-A, HLA-DRB1, TMEM50A, FRRS1, ATL3, GANAB, JAGN1, CPXM2, APMAP, RHCE, ERLIN1, NAXD, ERAP1, MAVS, TRPC5, SLC52A1, NDC1, ACSL1, LRRC8A, ZMPSTE24, CTNS, NYNRIN, DDRGK1, COX7A2L, ACKR1, SLC4A2, CD59, STT3B, GOLT1B, SLC39A7, RTN1, UBE2J1, ACACB, GLG1, TMCC2, BNIP3L, HMGCR, SLC12A6, EPHA6, HCK, TIMM17B, SMIM7, MPZL1, HCRT, FAM8A1, CAMP, LMBRD1, TBL2, STX4, BORCS5, RAB8A, FAM234B, BNIP3, SLC40A1, TMEM222, CNTNAP3B, TMEM237, MLEC, THSD1, ALG5, NECTIN2, PGRMC1, SEMA4D, RAB8B, CD9, SNAP23, NOMO1, CD81, HACL2, RAB11A, MPV17L2, LOC102724197, TOR2A, ATP12A, BLTP1, SLC25A5, KDSR, SCARB1, SLC35D1, SPECC1, GDE1, KIAA2013, UBA5, VSIR, SPINT2, IL15RA, CNTNAP2, RAB38, GOSR1, GML, SLC25A12, BET1L, NOC4L, SELENOI, PTGS1, TMEM161B, PXDN, MAN1A2, TMEM131, NDUFB3, SFXN3, XG, CNTNAP3, AGPAT5, CLDND1, HFE, ECE2, MCUR1, TMEM63A, UBAC2, RAP2C, P2RY1, C1orf162, ALDH6A1, CNNM3, TMED4, ICAM3, SPNS1, RAB15, TMX2, RAP2A, DNAJB11, TSPAN14, TAPT1, COQ2, BPIFB2, PCDHGA3, USP19, PARL, ATP7B, SLC6A4, TMUB2, INPP5A, NDUFA3, PLBD2, TMED2, ALG11, COX6C, STOML3, PLXNA1, ORMDL1, SLC30A1, SLC9A7, B3GALT6, FLRT1, SEC61B, RP2, GNAI3, TMEM245, DRD2, TMEM101, ATP1B1, BNIP1, PEX3, ALG3, TPST2, SLC4A1, HPCAL1, TAPBPL, SLC15A4, ABHD12, MFN1, SLC25A3, ATP2A2, EML2, ATP2A1, RAB39A, HLA-E, ATP11A, ADGRG1, RABAC1, CD109, BCAM, HLA-DQB1, ZDHHC13, CPD, RAB31, PIP4P1, RMDN2, TMEM165, CYB5R1, STX3, RHOT2, BET1, TMEM11, TMEM230, OXA1L, SLC26A6, LEPROT, SLC6A8, GYPA, NOTCH3, APH1A, UCHL1, GABRA6, YIF1A, FMNL1, SURF4, LRPAP1, RAB2A, TMEM68, TIMM21, LRRC8D, MFSD1, UGCG, SLC38A1, SLC25A10, PRKACB, MFSD2B, MT-ND1, SSR4, TM9SF3, ATRN, MAN2A2, FIS1, MTNAP1, RHOA, CTSZ, LPGAT1, RHBDD1, SLC30A7, GP1BA, OR7D2, LRCH4, FAS, ANKH, UBR4, TTC13, RTN4, CIB1, GPR107, TEX2, IRAG2, USE1, NCLN, SLC6A5, LRP4, HLA-B, STK32A, C1QB, RAB10, EFNB1, LRCH1, LEPROTL1, IGSF9B, CNNM2, TMEM192, ARL6IP5, LRRC8C, BCL2L2, SLC29A1, RPN1, DAGLB, SDC4, KCNIP3, S100A10, MMP20, TMEM131L, LAPTM5, S1PR4, FZD5, SYNGR1, CYP1A1, INSR, TMEM59, C19orf38, POPDC1, CYP51A1, P2RX7, BLTP2, DNAJC1, ADIPOR1, SLC20A1, SMIM1, CLCC1, STX7, SYNJ2BP, GDAP1, SLC30A9, TRPV1, PAQR9, UQCR10, ARL13B, SLC71A2, SLC12A4, TMEM43, CEMIP2, TMED9, SLC25A13, SLMAP, SACM1L, GUSB, TMEM38B, ATG9A, TDRKH, SLC22A23, F10, HLA-C, SIRPA, CD99, LMAN2, RAB40A, MACO1, SRPRB, PIGS, SDF4, AIG1, ENG, STX6, ABCB8, CUX1, AKAP1, VDAC1, KRTCAP2, ACP2, PREB, FDFT1, TMC8, ZDHHC3, FTHL17, ITGA6, GXYLT1, ORMDL3, PTTG1IP, RFT1, DEGS1, PTPRC, SPTLC1, PPT2, TMED7, LRIG1, MT-ATP6, RTN3, RYR2, TSPAN5, ADAM17, SLC38A10, DHRS7B, MPDU1, TMEM63B, GNG2, TTYH3, B4GAT1, MRS2, STIM2, TMPPE, MICOS10, ARMC10, GOLGA5, LAMTOR1, RAB9A, MAGT1, PTK7, SLC25A16, COX4I1, MAN1B1, MARVELD2, SLC12A9, DOLPP1, CST3, ENPP4, CDH1, EXD2, GRK6, CD55, MAP1LC3A, TXNDC12, CDSN, APOO, RNF170, SLC43A1, TEX264, MT-CO2, CACNA1H, LNPEP, SLC12A7, RNF103, TMEM14C, KCNMA1, SHISA4, TMEM223, NDFIP1, BCL2L13, ICAM4, MOGS, ELOVL5, ARV1, GET1, CD8B, DAD1, UTY, SLC25A24, DNAJA1, SLC41A3, ST7L, FAM20B, ICAM5, GYPC, GPHRB, CHST11, PPP3R1, SEC61A2, DPY19L1, RHOC, LYN, TRAF3IP3, ARL6IP6, PSENEN, PDIA4, DDX46, SLC25A22, TMEM186, SLC39A14, SEL1L, ADCY7, DYSF, VAMP4, MT-ND5, SLC7A5, GPD2, STX12, STX5, SLC1A4, PRLHR, SMPD4, TMC6, RDH14, OSBPL8, ZDHHC14, RAB3A, MYADM, EPOR, G6PC3, SCAMP4, HM13, SMIM20, DHCR7, CDC42, KEL, ESAM, OR8K5, GNAS, CNP, PIEZO1, ATP6AP2, BCL2L1, RHOG, NDUFB5

Column: 42003_2019_596_MOESM7_ESM.xlsx-Data_S3C-Entry_name; 42003_2019_596_MOESM7_ESM.xlsx-Data_S3C-Name; 42003_2019_596_MOESM7_ESM.xlsx-Data_S3C-Name_1; 42003_2019_596_MOESM7_ESM.xlsx-Data_S3C-Name_2
Caption: of 1563 proteins were identified in one or more studies (Fig. 1c, Supplementary Data **3a–b**)  Supplementary data 3
Genes (160): SLC1A5, NPTN, ART4, DNAJB2, RAB1B, SLC2A1, GNA13, STEAP3, RAP2B, ATP2B4, SLC25A5, RAP1A, SLC40A1, GLIPR2, ATP1B2, XK, SLC2A14, NECTIN1, SLC2A4, NRAS, PARK7, SLC43A2, GNAI3, F11R, CDC42, RAB10, ABCC1, SMIM5, SLC16A1, ATL2, ACSL3, SLC4A1, MPP1, MYADM, PLP2, BCAM, FAM234A, SLC30A1, EPB42, RAB21, BROX, SVIP, EML2, PLSCR4, RAB5C, SYPL1, CD44, TMEM63B, GYPA, CNP, UBR4, ATP11C, CD47, SACM1L, LPCAT3, ACHE, TM9SF3, SEC22B, ACSL4, PPIB, SEMA7A, PDIA4, ATP2B1, KEL, ITGB1, NCSTN, SNAP23, ACKR1, STX4, RTN3, AQP1, SLC11A2, HLA-B, SLC14A1, SFT2D2, TLCD4, CD82, FAS, KCNN4, LAMP1, CD55, TMEM179B, MFSD2B, ATP6V0A1, ABCG2, PPM1A, FLOT2, TMC6, PIEZO1, UBA5, SLC4A2, GNAI2, GRK6, SMIM1, CDC50A, TMT1A, LNPEP, ICAM4, CD99, PI4K2A, STX7, CISD2, RAB18, ABCB6, RAB5A, HSD17B12, ABCC5, CPT1A, SLC29A1, RHAG, ABHD16A, ENG, LRRC57, BSG, DNAJA2, SLC43A1, CD59, PSMC1, SLC25A3, ATL3, RAC1, RHCE, TMBIM1, ATP1B3, CUTA, PLSCR1, SERINC1, GYPC, RAB35, KRAS, APH1A, RP2, CR1, SLC12A6, LMAN2, DNAJA4, SLC43A3, SLC12A7, ATP1A1, CLDND1, STOM, CYBRD1, CXADR, CD58, ENDOD1, ABCC4, TFRC, CYRIB, RELL1, SLC19A1, RAB5B, ERMAP, RAB14, ATP7A, CYB5R3, ACSL6, RAB8A, ATP6AP1, ATP11B, GNG5

Column: 42003_2019_596_MOESM7_ESM.xlsx-Data_S3D-Entry_name; 42003_2019_596_MOESM7_ESM.xlsx-Data_S3D-Name; 42003_2019_596_MOESM7_ESM.xlsx-Data_S3D-Name_1; 42003_2019_596_MOESM7_ESM.xlsx-Data_S3D-Name_2
Caption: of 1563 proteins were identified in one or more studies (Fig. 1c, Supplementary Data **3a–b**)  Supplementary data 3
Genes (240): ATP1B1, FAM234A, ACKR1, GYPC, TM9SF2, CLCN4, TMC6, SLC1A5, TMEM94, SMIM1, SLC4A2, FAM234B, SLC31A1, PDIA4, MFSD2B, GNAI3, PLSCR1, FAS, LMAN2, RHCE, RAB1B, EPHB4, CLDND1, CYBRD1, ATP7A, SLC43A3, ZDHHC20, ATP2B4, UBA5, CYRIB, HLA-C, ENDOD1, KRAS, S100A10, ERMAP, CISD2, SLC14A1, ANKH, PPIB, CKAP4, RAB18, LAMP1, TVP23C, BTN2A1, PLSCR4, SLC44A2, CNP, CD55, SLC2A4, ICAM4, RAB5A, SLC4A1, SPN, EML2, RAP1A, RAB35, TLCD4, SHISA4, SLC12A6, TFR2, RTN3, CD44, RP2, TMBIM1, ZDHHC5, ACHE, BST2, CXADR, KEL, GNG5, SLC29A1, FCGRT, ABCC5, SMIM5, PIEZO1, ITGB1, CCRL2, MARCHF8, PTK7, ATL3, NECTIN1, FLOT2, AQP1, ITGB3, SLC12A7, PARK7, PTPRA, EPOR, SLC2A14, SNAP23, SYPL1, ADAM9, RAB5B, ATP6V0A1, TMT1A, PLXNA1, PTPRC, SLC7A1, SPPL2A, ACSL6, SLC30A1, AQP3, XK, XG, SMPDL3B, ATP6AP1, DNAJB2, DNAJA4, RAB14, RAB21, BSG, NRAS, SEC22B, TMEM9B, SELPLG, CDC42, MARVELD2, EPB42, SLC43A1, ZDHHC3, APOL1, TFRC, RAB5C, RAB8A, INSR, ATP2B1, VAMP2, NCSTN, ATP11B, ATP11A, TMEM9, RAP2B, RELL1, CR1, SLC43A2, CPT1A, BCAM, ITGA2B, CYB5R3, LRRC57, KCNN4, CD99, LPCAT3, ABHD16A, GLIPR2, SLC16A1, ICAM2, PCDH1, RAC1, ATP1B3, MPZL1, MPP1, SLC11A2, CD36, SLC19A1, LRP10, SLC22A23, SLC25A3, SERINC3, ATP1B2, NEO1, PVR, PRNP, CD47, STOM, PPM1A, BROX, SERINC1, EFNB1, HLA-B, ATP11C, ABCC4, ATL2, PSMC1, SLC3A2, TMEM179B, SLC1A4, HSD17B12, CD151, GRK6, TM9SF3, TMEM63B, TRPV2, RAB10, SVIP, PLP2, CD58, PLXNC1, RHAG, CUTA, SLC40A1, GYPA, STX4, ABCG2, RHOC, SLC6A8, ZDHHC2, TMC8, HGFAC, GP1BB, TMEM237, PLVAP, UBR4, ATP1A1, ABCC1, ICAM3, CD59, ACSL4, SFT2D2, SLC2A1, SLC9A6, GNA13, ACACB, HLA-A, SACM1L, LNPEP, ABCB6, SLC44A1, STX7, PI4K2A, KDELR2, GNAI2, APH1A, SEMA7A, CD82, ANO6, STEAP3, ACSL3, SLC25A5, ENG, MYADM, CDC50A, CD38, ART4, DNAJA2, SLC9A7, F11R, CLCN3, NPTN, ABCA7

Column: 42003_2019_596_MOESM7_ESM.xlsx-Data_S3E-Gene_Name; 42003_2019_596_MOESM7_ESM.xlsx-Data_S3E-Name; 42003_2019_596_MOESM7_ESM.xlsx-Data_S3E-Name_1; 42003_2019_596_MOESM7_ESM.xlsx-Data_S3E-Name_2
Caption: of 1563 proteins were identified in one or more studies (Fig. 1c, Supplementary Data **3a–b**)  Supplementary data 3
Genes (27): SLC12A2, CD40, LMBRD2, SLC7A6, FZD5, AGER, CEMIP2, IGF1R, F10, EMB, SLC45A4, PTPRJ, P2RY1, C8A, LY75, TNFRSF14, VSIR, SMAGP, BACE2, C1orf159, MEGF9, IL15RA, SLC26A6, ABCB1, CTNS, PEAR1, ICAM5

Column: 42003_2019_596_MOESM5_ESM.xlsx-Data_S1-Gene_Symbol
Caption: positive erythrocyte selection using magnetic beads and remove plasma constituents (simple centrifugation and PBS washing)**1**  Supplementary data 1
Genes (62): SERPIND1, ORM1, SERPINF2, C4BPA, SERPINC1, SELENOP, CFH, HRG, F9, ITIH1, FGB, KNG1, C8B, HSPA8, APCS, APOM, LUM, F13B, PROS1, AFM, PLG, F2, PROC, SERPINA4, A1BG, HABP2, CD14, APOF, IGLL5, SERPINA1, KLKB1, HPR, C9, FETUB, AMBP, APOA2, CLU, HPX, AHSG, FGG, ITIH2, AGT, PLTP, APOD, SERPINA6, CPN2, GPLD1, F12, CFHR1, C6, LBP, C4A, ITIH4, APOC3, SERPING1, COL1A2, PGLYRP2, CFB, FN1, A2M, FGA, VTN

Column: 42003_2019_596_MOESM6_ESM.xlsx-Data_S2A-Name; 42003_2019_596_MOESM6_ESM.xlsx-Data_S2A-Name_1; 42003_2019_596_MOESM6_ESM.xlsx-Data_S2A-Name_2; 42003_2019_596_MOESM6_ESM.xlsx-Data_S2A-Name_3
Caption: 267 proteins quantified in either population and 230 proteins quantified in both (Supplementary Data **2a–b**)  Supplementary data 2
Genes (267): LAMP1, KDELR2, FAS, APOL1, SLC9A7, PLXNA1, CXADR, CLCN3, STX4, SHISA4, CISD2, PTPRC, NECTIN1, SFT2D2, ICAM3, ATL2, ABCA7, EPB42, SLC30A1, CYBRD1, MARCHF8, CD36, SLC2A4, CD99, ATP2B1, BSG, RHCE, ATP1B2, MPP1, CKAP4, SMIM1, HGFAC, PLP2, RAB5B, ANO6, PTPRJ, SERINC3, PRNP, GRK6, SLC43A3, CDC42, CYB5R3, RAB18, STX7, GP1BB, FZD5, PCDH1, SPPL2A, P2RY1, SLC43A2, SLC12A2, SLC4A1, SELPLG, ICAM4, ABCB6, PSMC1, ERMAP, SLC3A2, PPM1A, SLC12A7, PARK7, ADAM9, EPOR, EFNB1, CD58, LPCAT3, RAB10, SLC26A6, MEGF9, TLCD4, AQP3, PTPRA, RAB35, NCSTN, SPN, SLC43A1, SMAGP, FAM234B, CD44, NRAS, ACHE, NPTN, UBA5, FCGRT, CCRL2, TMEM9, PLVAP, ACSL6, ATP11A, SLC2A14, SLC19A1, MFSD2B, INSR, ENG, C8A, S100A10, BCAM, LRP10, ATP6AP1, SLC40A1, CD59, RAB14, RAB8A, TVP23C, ATL3, ANKH, DNAJA4, F11R, CD47, SNAP23, ACSL4, ATP11C, ABCC4, AGER, VAMP2, KRAS, STOM, BROX, SLC7A6, ITGA2B, RHAG, RAB21, HSD17B12, GNA13, ACACB, LMBRD2, TFR2, TM9SF3, VSIR, XG, ABCB1, SLC25A5, TMEM9B, TMBIM1, TMC6, FLOT2, PI4K2A, CD40, LRRC57, BTN2A1, SACM1L, RAB1B, ATP7A, TRPV2, APH1A, UBR4, CD82, TMEM237, CNP, MYADM, SLC2A1, SLC44A1, SYPL1, PVR, SLC22A23, SLC1A5, HLA-A, PLSCR1, TMEM63B, GNAI3, SLC6A8, SLC14A1, CD55, GNG5, LNPEP, PTK7, KCNN4, ATP1B1, SERINC1, F10, NEO1, CD151, KEL, ICAM5, FAM234A, CYRIB, IL15RA, SLC9A6, HLA-C, ABCG2, LMAN2, ACSL3, CTNS, SLC1A4, ATP1B3, RAC1, HLA-B, ZDHHC3, EPHB4, ATP11B, SLC11A2, ABCC5, ABHD16A, BST2, DNAJB2, SVIP, ITGB3, PLXNC1, LY75, GLIPR2, DNAJA2, CR1, SLC12A6, PEAR1, SLC44A2, RAP2B, GNAI2, SMIM5, CUTA, SLC16A1, SEMA7A, IGF1R, CDC50A, SLC4A2, TMEM94, STEAP3, RHOC, ATP1A1, SLC31A1, RAB5A, PLSCR4, RP2, ABCC1, MARVELD2, TMC8, SLC29A1, TNFRSF14, ZDHHC20, GYPC, C1orf159, XK, CLDND1, TMT1A, RAB5C, ACKR1, RTN3, RELL1, SLC45A4, SLC7A1, ZDHHC5, BACE2, CD38, CLCN4, CEMIP2, TMEM179B, ICAM2, ATP2B4, ITGB1, PPIB, SMPDL3B, CPT1A, ENDOD1, TM9SF2, ZDHHC2, PIEZO1, TFRC, RAP1A, EMB, AQP1, GYPA, MPZL1, SLC25A3, ART4, SEC22B, ATP6V0A1, EML2, PDIA4

Column: 42003_2019_596_MOESM6_ESM.xlsx-Data_S2B-Name; 42003_2019_596_MOESM6_ESM.xlsx-Data_S2B-Name_1; 42003_2019_596_MOESM6_ESM.xlsx-Data_S2B-Name_2; 42003_2019_596_MOESM6_ESM.xlsx-Data_S2B-Name_3
Caption: 267 proteins quantified in either population and 230 proteins quantified in both (Supplementary Data **2a–b**)  Supplementary data 2
Genes (230): RTN3, LMAN2, NCSTN, CD47, NEO1, RAP1A, RAB10, IL15RA, ATP1A1, ATP1B2, STX7, TMEM9B, NECTIN1, ABCC1, STEAP3, TMEM9, SLC11A2, CDC42, SLC7A6, AQP3, RAB35, GNAI3, ATP11C, KEL, PI4K2A, GNAI2, EPOR, MPP1, RHAG, SLC19A1, RAB14, TMBIM1, TNFRSF14, ITGB1, TMC6, ZDHHC3, F10, CNP, ADAM9, SEMA7A, CISD2, XG, SLC44A1, TLCD4, NPTN, CYRIB, TMC8, CYBRD1, GRK6, GNG5, CYB5R3, STOM, ATP1B1, CR1, CD151, PEAR1, BROX, SLC7A1, CLCN3, ATP2B1, CLDND1, MARVELD2, ACSL4, HGFAC, P2RY1, GLIPR2, LMBRD2, PLXNA1, IGF1R, PTPRA, CEMIP2, C1orf159, ANKH, ABCC4, AQP1, LNPEP, RAB5B, PRNP, GYPC, TMEM179B, KDELR2, BST2, EMB, ENG, SLC12A2, SLC12A7, PARK7, ACACB, PLP2, RAB5C, ATP1B3, CD44, SERINC1, MFSD2B, ATP6V0A1, ANO6, SLC43A3, SMIM5, F11R, SLC4A2, XK, CDC50A, MARCHF8, PLSCR1, HLA-B, SLC43A2, SLC3A2, PPM1A, SMAGP, VSIR, SLC14A1, TRPV2, MYADM, ATL3, CCRL2, CD59, SPPL2A, CD36, SLC16A1, LRRC57, BCAM, TFRC, SERINC3, PLXNC1, SLC29A1, SLC30A1, DNAJA2, ERMAP, SLC2A4, RHCE, SLC1A4, PTPRC, GP1BB, ATP2B4, ABCG2, LRP10, FAM234A, ZDHHC2, DNAJA4, SLC12A6, LPCAT3, RAC1, PCDH1, CKAP4, SHISA4, PLSCR4, CD55, TM9SF2, BTN2A1, TMEM94, SLC25A5, INSR, SLC9A6, SYPL1, BSG, ABCC5, RAP2B, TMT1A, PLVAP, SLC4A1, RAB8A, SLC25A3, UBR4, STX4, CXADR, APOL1, SVIP, NRAS, RP2, GYPA, ABCB6, EFNB1, BACE2, TM9SF3, ITGB3, DNAJB2, SLC9A7, SLC2A14, TMEM63B, CD38, PTK7, SFT2D2, FZD5, TFR2, EPHB4, CTNS, SMPDL3B, RELL1, ENDOD1, SPN, FAM234B, ART4, SLC43A1, LAMP1, ICAM4, EPB42, ATP6AP1, SLC22A23, MPZL1, RAB5A, ICAM3, SLC40A1, CD99, APH1A, ABCA7, CUTA, PIEZO1, HLA-C, AGER, SLC44A2, FAS, ZDHHC20, TMEM237, HSD17B12, ZDHHC5, SLC2A1, RAB18, SLC45A4, ITGA2B, PVR, PPIB, HLA-A, PTPRJ, KCNN4, ATP7A, SLC31A1, ACHE, SLC1A5, SMIM1, CD58

Column: 42003_2019_596_MOESM6_ESM.xlsx-Data_S2C-Name; 42003_2019_596_MOESM6_ESM.xlsx-Data_S2C-Name_1; 42003_2019_596_MOESM6_ESM.xlsx-Data_S2C-Name_2; 42003_2019_596_MOESM6_ESM.xlsx-Data_S2C-Name_3
Caption: 267 proteins quantified in either population and 230 proteins quantified in both (Supplementary Data **2a–b**)  Supplementary data 2
Genes (11): CD40, SLC26A6, LY75, MEGF9, SELPLG, ACKR1, ICAM5, SLC6A8, C8A, CLCN4, ABCB1

Column: 42003_2019_596_MOESM6_ESM.xlsx-Data_S2D-Name; 42003_2019_596_MOESM6_ESM.xlsx-Data_S2D-Name_1; 42003_2019_596_MOESM6_ESM.xlsx-Data_S2D-Name_2; 42003_2019_596_MOESM6_ESM.xlsx-Data_S2D-Name_3
Caption: 267 proteins quantified in either population and 230 proteins quantified in both (Supplementary Data **2a–b**)  Supplementary data 2
Genes (26): RHOC, ICAM2, ACSL6, RAB21, SEC22B, CPT1A, VAMP2, FCGRT, TVP23C, ABHD16A, ATL2, UBA5, PDIA4, EML2, S100A10, ATP11A, SNAP23, ATP11B, GNA13, KRAS, RAB1B, FLOT2, ACSL3, PSMC1, SACM1L, CD82

Column: 42003_2019_596_MOESM8_ESM.xlsx-Data_S4-Gene_name
Caption: The four most abundant surface proteins, GYPC, GYPA, SLC2A1 and SLC**4**  Supplementary data 4
Genes (25): ERMAP, CD151, BCAM, CR1, AQP1, BSG, ACHE, ICAM4, CD59, CD44, XK, CD55, RHAG, GYPA, ABCB6, KEL, RHCE, GYPC, ABCG2, SLC14A1, SLC4A1, SEMA7A, AQP3, CD99, ART4
